Paper: PMC5450022
Source: Rummagene, which extracts columns of genes from supplementary tables. Genes are given as human symbols even where the study used another organism, and not in the table's order.

Column: celldisc201717-s8.xlsx-Sheet1-Human
Caption: (Figure 1i) and EMT at the early stage (Figure 1j, Supplementary Tables S3 and **S4**)  Click here for additional data file
Genes (130): PKP2, ALDH1A3, MMP2, DSG3, PLXNB1, SRGN, TUBA1A, SPOCK1, RGS4, S100P, RAPGEF5, COL6A3, FST, FN1, ELF3, PRKCA, FSTL1, ZNF165, CDH1, IL1R1, ADRB2, PRRG4, TMEM158, CDKN2C, ZHX2, FBLN1, OVOL2, ANK3, SMPDL3B, COL3A1, MAP1B, ZEB1, EPHA1, LOX, PLAT, CCN2, CDC50B, PLPP3, PMP22, TPD52L1, ST6GALNAC2, CXCL16, NID2, EPCAM, FGF2, VIM, FBLN5, GJB3, DLC1, SYT11, FGFR3, MYL9, PPL, KLK7, SERPINE2, TNFAIP6, IL18, NREP, AGR2, DCN, PTGER2, HAS2, TGM2, CA2, NRP1, COL5A1, CDS1, SPINT1, EMP3, LUM, BIK, FGFR1, SLC22A4, COL1A1, LAD1, CD24, KRT15, WNT5A, CXADR, FAM169A, CYP1B1, FGFR2, NR2F1, KRT17, PTX3, SLPI, MBP, EML1, SERPINE1, PLS1, MPZL2, CDH2, MTUS1, MAP7, TSPAN1, TAGLN, MME, SULF1, KLK10, FXYD3, RHOD, PRSS8, ABLIM1, SLC7A5, LTBP1, TPM1, COL6A1, SYNE1, SORL1, LTBP2, SERPINB1, CDK14, SYK, CTSV, FBN1, TFPI, JUP, ABCA1, GPX3, DEPP1, IGFBP3, ADAM12, IFI30, LSR, VCAN, SLC27A2, RECK, GALNT10, CDH11, OCLN

Column: celldisc201717-s8.xlsx-Sheet1-Unnamed_1
Caption: (Figure 1i) and EMT at the early stage (Figure 1j, Supplementary Tables S3 and **S4**)  Click here for additional data file
Genes (127): TSPAN1, JUP, CA2, PMP22, FBLN5, PLPP3, LUM, FXYD3, COL5A1, SLC7A5, SERPINE1, CTSV, LTBP2, PRSS8, NID2, IL1R1, SLPI, ADRB2, TPM1, SULF1, GPX3, CDH2, LTBP1, CXCL16, OCLN, EMP3, SYNE1, PLS1, KLK7, PLXNB1, VIM, NREP, ANK3, FGF2, VCAN, PTX3, MPZL2, CDH11, SYK, IFI30, MYL9, RGS4, FN1, SERPINE2, NRP1, SERPINB1, OVOL2, CDK14, IL18, TPD52L1, FBLN1, IGFBP3, RECK, EML1, ZNF165, GALNT10, CYP1B1, PTGER2, ZEB1, FST, LSR, ADAM12, CDC50B, KLK10, GJB3, BIK, FSTL1, CXADR, ST6GALNAC2, FGFR2, CCN2, KRT15, EPCAM, SYT11, MAP7, COL6A1, ABLIM1, SPOCK1, TNFAIP6, MMP2, PPL, SORL1, SLC27A2, CDKN2C, PRKCA, ELF3, HAS2, NR2F1, ZHX2, S100P, RAPGEF5, COL3A1, LOX, MME, COL6A3, DCN, COL1A1, PKP2, SMPDL3B, MAP1B, ALDH1A3, MBP, AGR2, TUBA1A, CDH1, FBN1, TAGLN, FAM169A, PLAT, FGFR1, SRGN, WNT5A, MTUS1, PRRG4, SLC22A4, ABCA1, CDS1, DEPP1, LAD1, FGFR3, SPINT1, DLC1, DSG3, TGM2, EPHA1, TFPI, RHOD

Column: celldisc201717-s11.xlsx-Sheet1-Unnamed_1
Caption: over-represented in the listed genes were co-analysed with their expression changes during the induction (**Supplementary Table S7**)  Click here for additional data file
Genes (370): NR3C2, GSX1, NFATC1, TP53, PRDM1, FEV, STAT3, ALX3, POU5F1B, FOXP1, ETV6, POU4F1, NR2C2, ZBTB18, LHX6, TBX5, PAX5, FOXD1, FOXI1, EMX1, OTX1, NR2F1, MAFG, SOX10, TBX20, TCF7L2, MEOX1, RXRG, HOXA5, FOXD2, NKX3-2, HLTF, BHLHE23, THAP1, TFE3, NR4A2, EMX2, RAX2, MYBL1, FOXO3, ERF, SOX21, ESX1, HOXD13, RUNX2, HOXC11, ELF1, E2F6, HESX1, ZIC3, NFIC, MGA, ESRRB, SP4, ATF4, MEIS1, E2F4, CREB3, KLF5, NEUROD2, LIN54, NFYB, ESRRA, BHLHE22, SPDEF, TEAD1, POU4F3, BHLHE41, PRRX1, STAT1, DLX6, CUX1, HOXB2, ETV3, PAX3, PITX3, PPARG, TBR1, YY2, NFATC3, VAX1, NFYA, PLAG1, ONECUT3, INSM1, FOXO4, SRY, MSC, IRF1, MNX1, GMEB2, CLOCK, GATA3, MLX, CENPB, SPIB, ERG, POU1F1, POU3F3, KLF13, OLIG3, REST, TBXT, TBX15, EVX1, DMRT3, GLIS3, EHF, MYF6, GABPA, ZBTB7A, GBX1, JUN, FIGLA, NRL, ZIC4, SP1, MEIS3, POU3F4, VENTX, JUNB, RREB1, NFKB1, MEF2C, NFIX, GLIS2, TFAP2B, POU3F2, ZNF143, HNF4G, SCRT2, TFEC, FLI1, BCL6B, PROX1, NFIA, SOX8, POU3F1, NKX6-1, SOX4, RXRB, GSC, HOXA10, FOXP3, E2F2, MIXL1, POU6F2, HOXB3, MEIS2, EGR3, MAFF, LBX1, RARA, TEAD4, RORA, MEF2A, GATA5, ZBTB7C, HNF4A, NKX6-2, ID4, FOXF2, GLIS1, OLIG2, SREBF2, TFCP2, ETV1, HOXC13, GCM2, GBX2, ZBTB7B, CEBPD, CDX2, HSF1, ZNF740, VAX2, FOSL2, TP73, ZNF410, FOXB1, TBX1, ELK3, ELK1, RAX, ELF3, VSX2, LHX9, PDX1, EGR1, HOXC12, TFEB, USF1, NR3C1, RUNX1, FOS, PAX7, MEOX2, ZIC1, DUX4, HOXD11, SCRT1, HOXA13, SNAI2, TFAP2A, HSF4, TGIF1, IRF8, PAX9, MTF1, ISL2, ESR1, FOXH1, ONECUT2, GCM1, BATF3, UNCX, PKNOX1, NRF1, KLF14, BSX, GSC2, EVX2, FOXC2, NFKB2, CUX2, MSX2, FOXO6, GRHL1, FOXL1, NFATC2, SP2, TCF3, SREBF1, MZF1, POU2F2, HEY1, YY1, AR, RFX4, EN2, NFE2L2, XBP1, E2F3, CEBPG, EGR4, GLI2, JUND, CDX1, OTX2, ETV2, FOXC1, POU4F2, FOXA1, LMX1B, LMX1A, MSX1, ZEB1, CEBPB, E2F1, HOXA2, BHLHE40, NFE2, SHOX, HIC2, LBX2, POU6F1, TFAP4, GSX2, NKX3-1, HNF1A, IRF7, CEBPA, GATA2, EN1, RFX3, TBX19, HOXB13, EBF1, TBX21, ZNF263, HLF, PHOX2A, KLF16, OLIG1, NFAT5, USF2, NKX2-3, ELK4, CREB1, DUXA, FOSL1, NHLH1, HES7, REL, IRF9, HEY2, RFX2, ONECUT1, BARX1, CREB3L1, SPI1, NKX2-8, SMAD3, NFIL3, MYBL2, HES5, TBX4, ISX, EGR2, POU2F1, TFAP2C, ZBED1, DBP, RFX5, IRF2, ETS1, SP8, TEAD3, HNF1B, SOX9, SRF, ATF7, RUNX3, MAX, MAFK, ELF5, E2F8, JDP2, TCF4, SP3, TBX2, TGIF2, EOMES, ETV4, PROP1, CTCF, ELF4, BARHL2, ETV5, MEF2D, MEF2B, ZBTB33, PBX1, VSX1, NEUROG2, TEF, HOXD12, E2F7, TP63, MLXIPL, NOTO, CEBPE, PAX4, HINFP, ZNF354C, LHX2, HOXC10, RELA, LEF1, SPIC, HMBOX1, MNT, FOXG1, PKNOX2, PAX1, RHOXF1, HSF2, FOXP2, TBP, ESR2

Column: celldisc201717-s11.xlsx-Sheet1-Identified_Transcriptional_factors_in_RNA-seq
Caption: over-represented in the listed genes were co-analysed with their expression changes during the induction (**Supplementary Table S7**)  Click here for additional data file
Genes (27): GLIS3, E2F6, RREB1, E2F3, GLIS2, ZBTB7B, ZBTB7A, TFAP2A, SP4, E2F1, NFKB1, SRF, ZBTB33, SP2, CTCF, TFCP2, PPARG, SP1, NRF1, SP3, KLF16, EGR1, ZIC1, CENPB, E2F4, NR2C2, EGR2
